Paper: PMC5345956 (part 1 of 4)
Source: Rummagene, which extracts columns of genes from supplementary tables. Genes are given as human symbols even where the study used another organism, and not in the table's order.

Column: mmc2.xlsx-All_quantified_proteins-Unnamed_2
Caption: Supplementary material
Genes (2364): AAAS, AAK1, AARS1, AASDHPPT, ABCA2, ABCB7, ABCC1, ABCD3, ABCE1, ABCF1, ABCF2, ABCF3, ABHD14B, ABTB2, ACAA1, ACAA2, ACACA, ACAD8, ACAD9, ACADSB, ACADVL, ACAP1, ACAP2, ACAT1, ACAT2, ACBD3, ACLY, ACO2, ACOT13, ACOT7, ACOT8, ACOX1, ACP1, ACSF3, ACSL1, ACSL4, ACSL5, ACSS2, ACTG1, ACTL6A, ACTN4, ACTR2, ADAM10, ADAR, ADCY7, ADD1, ADD3, ADGRG1, ADH5, ADI1, ADK, ADPRS, AFG2A, AFG2B, AFG3L2, AGAP3, AGK, AGL, AGO1, AGO2, AGO3, AGO4, AGPAT5, AGPS, AHCY, AHCYL1, AHCYL2, AHNAK, AHR, AHSA1, AIFM1, AIMP1, AIMP2, AIP, AIRIM, AKAP13, AKAP8, AKAP8L, AKR1A1, AKR7A2, ALDH16A1, ALDH18A1, ALDH9A1, ALDOA, ALDOC, ALG13, ALG5, ALKBH4, ALYREF, AMPD2, AMZ2, ANAPC1, ANAPC2, ANAPC4, ANAPC5, ANAPC7, ANGEL1, ANK3, ANKHD1, ANKRD13A, ANKRD17, ANKRD44, ANLN, ANTXR2, ANXA1, ANXA11, ANXA5, ANXA6, ANXA7, AP1B1, AP1G1, AP1G2, AP1M1, AP1S1, AP2A1, AP2A2, AP2B1, AP2M1, AP2S1, AP3B1, AP3S1, APEH, APEX1, APIP, APOBEC3B, APOBEC3C, APOBEC3F, APOBEC3G, APPL1, APRT, AQR, ARAF, ARAP1, ARCN1, ARF4, ARF6, ARFGAP2, ARFGAP3, ARFGEF1, ARG1, ARGLU1, ARHGAP10, ARHGAP27, ARHGAP30, ARHGAP45, ARHGEF1, ARHGEF18, ARHGEF2, ARHGEF6, ARHGEF7, ARID1A, ARID1B, ARL1, ARL15, ARL3, ARL6IP5, ARL6IP6, ARMC10, ARMC8, ARMCX3, ARPC1B, ARPC3, ARPC5, ASCC2, ASCC3, ASF1B, ASMTL, ASNS, ATAD3A, ATF6, ATG7, ATM, ATP13A1, ATP1A1, ATP1A3, ATP1B3, ATP2A2, ATP2B4, ATP2C1, ATP5F1A, ATP5F1B, ATP5F1C, ATP5F1D, ATP5ME, ATP5MG, ATP5MK, ATP5PB, ATP5PD, ATP5PO, ATP6V0D1, ATP6V1A, ATP7A, ATXN2, ATXN2L, AUH, B2M, B3GALT6, B3GAT3, BABAM1, BAG2, BAG3, BAG4, BCAP31, BCAT1, BCHE, BCKDK, BCL7C, BCLAF1, BCOR, BDH1, BICRAL, BIRC2, BIRC3, BIRC6, BKGD, BLVRA, BMP2K, BMPR1A, BPNT1, BRAT1, BRI3BP, BRIX1, BSG, BST2, BTAF1, BTF3, BUB3, C18orf32, C1QBP, CACYBP, CAD, CALCOCO1, CALR, CAMSAP1, CAND1, CANX, CAPN1, CAPN2, CAPN7, CAPNS1, CAPRIN1, CAPZA1, CAPZA2, CAPZB, CARD19, CARM1, CARS1, CASP1, CASP3, CASP6, CASP8, CAST, CAT, CBFB, CBL, CBLB, CBR1, CBX3, CC2D1A, CCAR1, CCAR2, CCDC124, CCDC22, CCDC50, CCDC88B, CCNK, CCNT1, CCP110, CCR7, CCS, CCT2, CCT3, CCT4, CCT5, CCT6A, CCT7, CCT8, CD2, CD247, CD2AP, CD320, CD4, CD53, CD70, CD74, CD81, CD86, CD93, CD99, CDC16, CDC23, CDC27, CDC42, CDC42SE2, CDIPT, CDK5, CDK5RAP3, CDK6, CDK9, CDKN2AIP, CDR2, CEP55, CEP97, CEPT1, CFAP20, CFL1, CGGBP1, CHAC2, CHCHD3, CHD4, CHEK2, CHERP, CHID1, CHMP1A, CHMP2A, CHORDC1, CHTF18, CHTF8, CHTOP, CHUK, CIB1, CISD1, CISD2, CIZ1, CKAP5, CLEC11A, CLIC1, CLINT1, CLN6, CLPX, CLTA, CLTB, CLTC, CMAS, CMC1, CMPK1, CMPK2, CMSS1, CMTM6, CMTM7, CMTR1, CMTR2, CNBP, CNIH4, CNN2, CNNM3, CNOT1, CNOT10, CNOT2, CNOT3, CNOT6L, CNOT7, CNOT8, CNOT9, CNP, COASY, COG4, COG5, COG6, COG7, COLGALT1, COMMD2, COMMD3, COMMD4, COMT, COPA, COPB1, COPB2, COPG1, COPG2, COPS5, COPS8, CORO1A, CORO2A, CORO7, COTL1, COX15, COX20, COX4I1, COX5A, COXFA4, CPD, CPEB4, CPNE1, CPNE3, CPOX, CPPED1, CPSF1, CPSF2, CPSF3, CPSF4, CPSF6, CPT1A, CRACR2A, CRIP1, CRKL, CRNKL1, CRY1, CRY2, CRYL1, CSDE1, CSE1L, CSNK2A2, CSRP1, CSTA, CSTB, CSTF2, CSTF3, CTDP1, CTPS1, CTSA, CTSC, CTSD, CTSS, CTTN, CTU2, CUL1, CUL2, CUL3, CUL4A, CUL4B, CUL5, CWC15, CWF19L1, CYB5B, CYB5R3, CYBC1, CYC1, CYCS, CYFIP2, CYLD, CYP1B1, CYRIB, CZIB, DAAM1, DAD1, DAP3, DARS2, DAZAP1, DCAF1, DCAF7, DCK, DCP1A, DCP1B, DCTD, DCTN5, DCTN6, DCTPP1, DCXR, DDA1, DDB1, DDHD1, DDOST, DDX1, DDX17, DDX18, DDX21, DDX24, DDX27, DDX3X, DDX3Y, DDX41, DDX46, DDX5, DDX50, DDX55, DDX59, DDX6, DDX60, DDX60L, DECR1, DEF6, DEGS1, DENND1B, DENND3, DENND4C, DERA, DFFA, DFFB, DGKA, DGKE, DGLUCY, DHCR7, DHRS7, DHTKD1, DHX15, DHX29, DHX30, DHX36, DHX37, DHX57, DHX9, DIABLO, DIAPH1, DICER1, DIMT1, DIP2B, DIS3, DKC1, DLAT, DNAAF10, DNAJA3, DNAJB1, DNAJB11, DNAJC10, DNAJC11, DNAJC13, DNAJC19, DNAJC2, DNAJC21, DNAJC30, DNAJC7, DNAJC9, DNASE2, DNM1L, DNM2, DNMT1, DNTTIP1, DOCK11, DOCK2, DOCK5, DOCK8, DOK1, DPF2, DPM1, DPM3, DPP9, DPYSL2, DRG1, DSP, DST, DSTN, DTX3L, DUT, DYNC1H1, DYNLL1, DYNLL2, DYRK1A, EBNA1BP2, EBP, ECH1, ECHS1, ECI2, ECPAS, EDC3, EDC4, EEA1, EEF1B2, EEF1D, EEF1E1, EEF1G, EEF2, EEFSEC, EFCAB14, EFHD2, EFR3A, EFTUD2, EHD1, EHD3, EHD4, EIF1AX, EIF1AY, EIF2A, EIF2AK2, EIF2AK4, EIF2B1, EIF2B2, EIF2B4, EIF2B5, EIF2S1, EIF2S2, EIF3A, EIF3B, EIF3D, EIF3E, EIF3F, EIF3G, EIF3I, EIF3K, EIF3M, EIF4A1, EIF4A3, EIF4E, EIF4E2, EIF4ENIF1, EIF4G1, EIF4G2, EIF5B, EIF6, ELAC2, ELAVL1, ELAVL2, ELMO1, ELOB, ELOC, ELP1, ELP2, ELP3, EMC1, EMC2, EMC3, EMD, EML2, EML3, EML4, ENGASE, ENO1, EOMES, EP300, EPRS1, EPS15, EPS15L1, ERAL1, ERAP1, ERBIN, ERCC2, ERCC3, ERCC5, ERGIC1, ERH, ERI1, ERLIN2, ERMP1, ERO1A, ERP29, ERP44, ESD, ESYT1, ESYT2, ETFA, ETFB, EVI2B, EWSR1, EXOC4, EXOG, EXOSC10, EXOSC2, EXOSC3, EXOSC4, EXOSC6, EXOSC7, F8A1, FABP5, FAHD2A, FAM111B, FAM120A, FAM120B, FAM162A, FAM168A, FAM168B, FAM91A1, FARS2, FARSA, FARSB, FAS, FASN, FASTKD1, FASTKD2, FASTKD4, FAU, FBF1, FBL, FBLN5, FBXL18, FBXL8, FBXO45, FBXO6, FCSK, FERMT3, FGD3, FGFR1, FGFR1OP2, FHL3, FHOD1, FIP1L1, FIS1, FKBP11, FKBP15, FKBP2, FLII, FLNA, FLNB, FLOT2, FLRT3, FLYWCH2, FMNL1, FMR1, FN3KRP, FNBP1, FNDC3A, FOCAD, FRYL, FTH1, FTL, FUBP1, FUBP3, FUS, FUT8, FXR1, FXR2, FYTTD1, G3BP1, G3BP2, G6PD, GAA, GAB2, GAB3, GADD45GIP1, GAK, GALC, GALE, GALK1, GALNT3, GAN, GANAB, GAPDH, GAPVD1, GAR1, GAREM1, GART, GATD1, GATD3, GBE1, GBF1, GBP5, GCDH, GCH1, GCN1, GEMIN2, GEMIN4, GEMIN5, GFM1, GFM2, GFPT1, GGA1, GGA2, GGCT, GGH, GIGYF2, GIMAP8, GIT1, GIT2, GLB1, GLCCI1, GLG1, GLO1, GLOD4, GLRX, GLRX3, GLRX5, GLTP, GMDS, GMFB, GMFG, GMIP, GMPPB, GMPS, GNA13, GNAI2, GNAQ, GNAS, GNB1, GNB1L, GNL3, GNPAT, GNPNAT1, GOLGA2, GOLGA7, GOLGB1, GORASP1, GOT2, GPATCH4, GPD1L, GPD2, GPN1, GPR15, GPX1, GPX4, GRB2, GRHPR, GRIPAP1, GRK2, GRK3, GRN, GSPT1, GSTK1, GSTO1, GSTP1, GTF2B, GTF2E1, GTF2E2, GTF2I, GTF3C1, GTF3C2, GTF3C4, GTF3C5, GTPBP1, GTPBP10, GTPBP2, GTPBP4, GUSB, GZMA, GZMB, GZMH, H1-1, H1-10, H1-2, H1-3, H1-4, H1-5, H2AC6, H2AX, H4C1, H6PD, HACD3, HACL1, HACL2, HADH, HADHA, HADHB, HAX1, HBS1L, HCFC1, HCLS1, HDAC1, HDAC2, HDAC6, HDGF, HDHD2, HDHD5, HDLBP, HEATR5B, HECA, HECTD4, HELZ, HELZ2, HERC4, HEXB, HGS, HIBADH, HIBCH, HIGD1A, HIP1, HIP1R, HK1, HK2, HLA-A, HLA-B, HLA-C, HLA-DPA1, HLA-DPB1, HLA-DQA1, HLA-DQB1, HLA-DRA, HLA-DRB1, HLA-DRB3, HLA-E, HM13, HMGA1, HMGB2, HMGB3, HMGCL, HMGCR, HMMR, HNRNPA0, HNRNPA2B1, HNRNPA3, HNRNPAB, HNRNPC, HNRNPD, HNRNPF, HNRNPH1, HNRNPH2, HNRNPH3, HNRNPK, HNRNPL, HNRNPM, HNRNPU, HNRNPUL1, HOOK3, HOXB9, HP1BP3, HPRT1, HPS6, HSD17B10, HSD17B11, HSD17B4, HSD17B8, HSDL2, HSP90AA1, HSP90B1, HSPA1A, HSPA4, HSPA5, HSPA8, HSPA9, HSPBP1, HSPD1, HSPH1, HTATIP2, HTATSF1, HTRA2, HTT, HUWE1, HYOU1, IARS1, IARS2, IBA57, ICAM1, ICAM3, IDE, IDH2, IDH3A, IDH3B, IDH3G, IFI16, IGBP1, IGF2R, IKBKB, IKBKE, IL15RA, IL1RAP, IL2RA, IL2RB, IL2RG, IL32, IL4I1, IL4R, IL7R, ILF2, ILF3, IMMT, IMP3, IMPA1, IMPDH2, INPP4A, INPP5D, INPPL1, INTS8, IPO4, IPO5, IPO7, IPO9, IQGAP1, IQGAP2, IRAK1, IRF2BP2, IRF4, ISCU, ISG15, ISOC2, ITCH, ITGA4, ITGB7, ITM2A, ITM2B, ITPA, ITPR1, ITSN2, JAGN1, JAK1, JAK3, JUNB, JUND, KARS1, KCNAB2, KDM1A, KDM3A, KDM3B, KDM4A, KDM5A, KDSR, KEAP1, KHDRBS1, KHSRP, KIDINS220, KIF1B, KIF21A, KIF4A, KIF5B, KLHL12, KLHL22, KNL1, KPNA1, KPNA2, KPNA3, KPNA6, KPNB1, KRIT1, KTN1, LACTB, LACTB2, LAIR1, LAMP1, LAMP2, LAMTOR1, LAMTOR3, LAMTOR4, LANCL1, LARP1, LARP4, LARP4B, LARP7, LARS1, LARS2, LASP1, LAT, LBR, LCN2, LCP1, LDHA, LDHB, LDLR, LENG8, LETM1, LETMD1, LGALS1, LGALS3, LGALS3BP, LIMD1, LIMD2, LMAN2, LMNA, LMNB1, LNPEP, LONP1, LONP2, LPCAT4, LPP, LPXN, LRBA, LRP10, LRP12, LRP5, LRPAP1, LRPPRC, LRRC41, LRRC47, LRRC59, LRRC8C, LRRFIP1, LRRK1, LSG1, LSM1, LSM14A, LSM2, LSM3, LSM4, LSM6, LSS, LTN1, LUC7L, LYAR, LYPLA1, LYPLA2, LYPLAL1, LYRM4, LYSMD2, MACC1, MACF1, MACROD1, MAGT1, MALT1, MAML3, MAN1A1, MAN1B1, MAN2A1, MAP1A, MAP1S, MAP2K1, MAP3K4, MAP4, MAP4K1, MAP4K5, MAPK1, MAPK14, MARF1, MAT2B, MATR3, MAVS, MB21D2, MBLAC2, MCCC1, MCCC2, MCFD2, MCM2, MCM3, MCM4, MCM5, MCM6, MCM7, MCMBP, MCRIP2, MDFIC, MDH1, MDH2, ME2, MECR, MED1, MED16, MED25, MEMO1, MEPCE, METAP2, METTL13, METTL16, MEX3C, MFN1, MFN2, MGST3, MIA2, MIA3, MIB1, MIDEAS, MIF, MIMS1, MIOS, MLEC, MLH1, MMAA, MMS19, MMUT, MOCS2, MOGS, MON2, MOV10, MPC1, MPC2, MPDU1, MRE11, MRM1, MRM3, MRPL1, MRPL11, MRPL13, MRPL14, MRPL15, MRPL16, MRPL17, MRPL18, MRPL19, MRPL20, MRPL21, MRPL22, MRPL23, MRPL24, MRPL28, MRPL3, MRPL30, MRPL38, MRPL39, MRPL4, MRPL40, MRPL41, MRPL43, MRPL44, MRPL45, MRPL46, MRPL47, MRPL48, MRPL49, MRPL50, MRPL51, MRPL57, MRPL9, MRPS10, MRPS11, MRPS12, MRPS14, MRPS15, MRPS16, MRPS17, MRPS18A, MRPS18B, MRPS18C, MRPS2, MRPS21, MRPS22, MRPS23, MRPS24, MRPS25, MRPS26, MRPS27, MRPS28, MRPS31, MRPS33, MRPS34, MRPS35, MRPS5, MRPS6, MRPS7, MRPS9, MRRF, MSH6, MSI2, MSN, MSRA, MSRB2, MT-ATP6, MT-CO2, MTAP, MTCH1, MTCH2, MTDH, MTERF3, MTFMT, MTFP1, MTHFD1, MTHFD1L, MTIF2, MTM1, MTMR1, MTMR6, MTMR9, MTO1, MTOR, MTPAP, MTPN, MTREX, MVB12A, MVP, MYADM, MYBBP1A, MYCBP2, MYD88, MYDGF, MYH14, MYH9, MYL6, MYO1C, MYO1F, MYO1G, MYO5A, MYO6, MYO9A, MYO9B, MYOF, MZT2A, MZT2B, N4BP2, N4BP2L2, NAA15, NAA35, NAA50, NACA, NACC1, NAGK, NAGPA, NAPA, NAPG, NARS1, NASP, NAT1, NAT10, NBAS, NBN, NCAPD2, NCBP1, NCBP2, NCF4, NCKAP1L, NCKIPSD, NCOA1, NCOA2, NCOR1, NCOR2, NDFIP1, NDFIP2, NDUFA10, NDUFA11, NDUFA12, NDUFA13, NDUFA8, NDUFA9, NDUFAF3, NDUFAF4, NDUFAF5, NDUFB10, NDUFB3, NDUFB4, NDUFB5, NDUFS1, NDUFS3, NDUFS8, NEDD1, NEDD4, NEDD4L, NEK7, NEK9, NELFA, NELFB, NEMF, NF1, NFIC, NFKB1, NFKB2, NHLRC2, NIBAN1, NIBAN2, NIFK, NIP7, NIT2, NKRF, NLN, NLRC3, NMD3, NME1, NME3, NME7, NMNAT1, NMT1, NNT, NOA1, NOL12, NONO, NOP10, NOP16, NOP2, NOP56, NOP9, NOSIP, NOTCH1, NOTCH2, NOTCH3, NPEPPS, NPLOC4, NPM1, NPR2, NR2C2AP, NR3C1, NRBP1, NRDC, NSDHL, NSF, NSUN2, NSUN4, NT5C2, NT5DC2, NUBP1, NUCKS1, NUCLEOLIN, NUDCD1, NUDCD2, NUDT16L1, NUDT21, NUDT5, NUDT6, NUFIP2, NUMA1, NUMB, NUP155, NUP210, NUP214, NUP88, NUP93, NVL, NXF1, OARD1, OAS2, OASL, OGA, OGDH, OGFR, OGT, OPA1, OPA3, OPTN, OSBPL3, OSBPL8, OSGEP, OSTC, OTOF, OTUB1, OTUD4, OXSR1, P2RY8, P3H1, P4HA1, P4HB, PAAF1, PABPC1, PABPC4, PABPN1, PACSIN2, PAFAH1B2, PAIP1, PAK2, PALLD, PAN2, PANK4, PAPSS1, PARK7, PARL, PARN, PARP1, PARP12, PARP14, PARP4, PARP9, PATL1, PBDC1, PBXIP1, PCBP1, PCBP2, PCCA, PCID2, PCK2, PCMT1, PCMTD1, PCMTD2, PCNA, PCYT1A, PDCD6, PDE12, PDE4DIP, PDHB, PDIA3, PDIA4, PDIA6, PDLIM1, PDLIM5, PDPK1, PDPR, PDS5A, PDS5B, PDXDC1, PDXK, PEF1, PER1, PES1, PFAS, PFDN1, PFDN2, PFDN5, PFDN6, PFKFB3, PFKL, PFKM, PFKP, PFN1, PGAM5, PGGT1B, PGK1, PGLS, PGM1, PGM2L1, PGPEP1, PGRMC1, PGRMC2, PHAX, PHB1, PHB2, PHF5A, PHF6, PHGDH, PHKA2, PHKB, PI4KA, PIGS, PIGT, PIK3C3, PIK3CA, PIK3CD, PIK3R1, PIK3R2, PIK3R4, PIN1, PITPNB, PITRM1, PKM, PLAA, PLBD2, PLCG1, PLCG2, PLCH1, PLCL2, PLD1, PLD3, PLEC, PLEKHA5, PLOD1, PLOD3, PLPBP, PLRG1, PLXNB2, PLXNC1, PML, PMVK, PNPLA6, PNPT1, POF1B, POLD1, POLR2A, POLR2B, POLR2C, POLR2D, POLR2E, POLR2G, POLR2H, POLR2I, POLR2K, POLRMT, POMGNT2, PON2, POP1, PPA1, PPA2, PPIA, PPIB, PPID, PPIF, PPIH, PPIL1, PPM1G, PPP1CA, PPP1CB, PPP2R1A, PPP6C, PPP6R1, PPP6R3, PRDM1, PRDX1, PRDX2, PRDX3, PRDX4, PRDX5, PRDX6, PREP, PREX1, PRKAA1, PRKAG1, PRKCA, PRKCD, PRKCQ, PRKCSH, PRKDC, PRKRA, PRMT1, PRMT3, PRMT5, PRMT9, PRNP, PRPF39, PRPF40A, PRPF6, PRPF8, PRPS1, PRPS2, PRPSAP1, PRPSAP2, PRRC2A, PRRC2C, PSAT1, PSD4, PSMA1, PSMA3, PSMA4, PSMA5, PSMA6, PSMB1, PSMB2, PSMB3, PSMB8, PSMB9, PSMC6, PSMD1, PSMD10, PSMD11, PSMD13, PSMD14, PSMD2, PSMD3, PSMD6, PSMD7, PSMD8, PSME1, PSME2, PSME3, PSME3IP1, PSME4, PSMG1, PSMG3, PSPC1, PSTPIP1, PTBP1, PTBP3, PTCD1, PTCD3, PTDSS1, PTGES3, PTGR3, PTOV1, PTPMT1, PTPN11, PTPN23, PTPN7, PTPRA, PTPRC, PTPRE, PTPRJ, PTPRK, PTRHD1, PUF60, PUM1, PUM2, PUM3, PURA, PURB, PUS1, PUS7, PWP1, PWP2, PYCR2, PYCR3, PYM1, QKI, QPCTL, QRICH1, QSOX2, R3HDM1, RAB10, RAB14, RAB18, RAB2A, RAB3GAP2, RAB5C, RAB7A, RAB8A, RABGAP1L, RABGGTA, RAC2, RACK1, RAD50, RAE1, RALGAPA2, RALY, RAN, RANBP1, RANBP3, RANBP9, RAP1GDS1, RARS1, RASA2, RASAL3, RASSF5, RAVER1, RB1, RBM10, RBM12, RBM14, RBM25, RBM27, RBM28, RBM3, RBM33, RBM34, RBM39, RBM4, RBM42, RBM6, RBM8A, RBX1, RCC2, RCN1, RCSD1, RDH10, RDH13, RDX, RECQL, RECQL5, REEP5, REL, RELA, RELL1, REPS1, RER1, RERE, RFC2, RFC3, RFC4, RFC5, RFTN1, RHOG, RHOT1, RHOT2, RIC8A, RIPK1, RIPK3, RMC1, RMI1, RMI2, RNF114, RNF149, RNF213, RNF214, RNF31, RNF5, RNGTT, RNH1, RNMT, RNPEP, RO60, ROCK1, RP2, RPA1, RPAP2, RPAP3, RPIA, RPL10A, RPL11, RPL12, RPL13, RPL13A, RPL14, RPL15, RPL17, RPL18, RPL18A, RPL19, RPL21, RPL22, RPL23, RPL23A, RPL24, RPL26, RPL26L1, RPL27, RPL27A, RPL28, RPL29, RPL3, RPL30, RPL31, RPL32, RPL34, RPL35, RPL35A, RPL36, RPL36A, RPL36AL, RPL37, RPL37A, RPL38, RPL4, RPL5, RPL6, RPL7, RPL7A, RPL7L1, RPL8, RPL9, RPLP2, RPN1, RPN2, RPRD1B, RPS10, RPS11, RPS12, RPS13, RPS14, RPS15, RPS15A, RPS16, RPS18, RPS19, RPS2, RPS20, RPS21, RPS23, RPS24, RPS25, RPS27, RPS27L, RPS28, RPS29, RPS3, RPS3A, RPS4X, RPS4Y1, RPS5, RPS6, RPS6KA1, RPS6KA3, RPS6KA5, RPS7, RPS8, RPS9, RPTOR, RPUSD3, RPUSD4, RRBP1, RRM1, RRP12, RRS1, RSL1D1, RSU1, RTCA, RTCB, RTF2, RTN3, RTN4, RTRAF, RTTN, RUFY1, RUVBL1, RUVBL2, S100A10, S100A11, S100A4, S1PR4, SACM1L, SAE1, SAMD9, SAMD9L, SAMHD1, SAP18, SAR1A, SARNP, SART3, SBF1, SCAMP3, SCCPDH, SCD5, SCFD1, SCRIB, SCYL1, SDCBP, SDF2L1, SDHA, SDHB, SEC13, SEC16A, SEC22B, SEC23A, SEC23B, SEC23IP, SEC24A, SEC24B, SEC24C, SEC24D, SEC31A, SEC61B, SEC63, SEL1L, SERBP1, SERPINB1, SERPINB6, SERPINB9, SETX, SF1, SF3A1, SF3A3, SF3B1, SF3B2, SF3B3, SF3B6, SFN, SFPQ, SFXN1, SFXN2, SFXN3, SFXN4, SGPL1, SH2B1, SHC1, SHFL, SHKBP1, SKIC2, SKIC3, SKIC8, SKP1, SLC12A2, SLC12A4, SLC16A1, SLC19A1, SLC1A4, SLC1A5, SLC20A1, SLC25A1, SLC25A10, SLC25A11, SLC25A12, SLC25A13, SLC25A15, SLC25A16, SLC25A17, SLC25A19, SLC25A20, SLC25A22, SLC25A24, SLC25A3, SLC25A30, SLC25A32, SLC25A4, SLC25A40, SLC25A5, SLC25A6, SLC27A2, SLC27A4, SLC2A1, SLC30A7, SLC35B2, SLC35E1, SLC35F6, SLC39A7, SLC3A2, SLC4A7, SLC67A1, SLC75A1, SLC7A5, SLC9A6, SLFN5, SLIRP, SMARCA2, SMARCA4, SMARCA5, SMARCB1, SMARCC1, SMARCC2, SMARCD1, SMARCD2, SMARCE1, SMC1A, SMC2, SMC3, SMC4, SMG1, SMG7, SMIM12, SMS, SNAPIN, SND1, SNRNP200, SNRNP70, SNRPA, SNRPA1, SNRPC, SNRPD1, SNRPD2, SNRPD3, SNRPF, SNRPG, SNTB1, SNTB2, SNU13, SNX1, SNX18, SNX2, SNX27, SNX3, SOCS2, SOD1, SOD2, SORD, SOS1, SOS2, SPAG9, SPCS2, SPCS3, SPRYD7, SQOR, SRI, SRM, SRP14, SRP19, SRP68, SRP72, SRP9, SRPK1, SRPK2, SRPRA, SRPRB, SRRM1, SRRT, SRSF1, SRSF3, SRSF4, SRSF5, SRSF6, SRSF7, SRSF9, SRXN1, SS18, SSB, SSBP1, SSR1, SSR3, SSR4, SSRP1, STAG2, STAM, STAM2, STAT1, STAT3, STAU1, STAU2, STIM1, STING1, STIP1, STK3, STK39, STK4, STOML2, STRAP, STRN, STT3A, STT3B, STX10, STX11, STX4, STXBP2, STXBP3, SUB1, SUCLG1, SUGP1, SUGP2, SUGT1, SUN2, SUPT16H, SUPT5H, SUPT6H, SUPV3L1, SURF4, SUSD6, SYMPK, SYNCRIP, SYNE1, SYNE2, SYNE3, SYNGR2, SYPL1, TAB1, TAB2, TAF15, TAF9, TAGLN2, TAMM41, TANK, TAOK3, TAP1, TAP2, TAPBP, TARBP1, TARBP2, TARDBP, TARS1, TARS2, TAX1BP1, TBC1D15, TBC1D17, TBC1D5, TBCD, TBK1, TBL3, TCAF2, TCEA1, TCERG1, TCF20, TCP1, TDRD3, TECR, TEP1, TES, TFAM, TFB1M, TFB2M, TFG, TFIP11, TFRC, TGFBRAP1, THAP12, THEM6, THEMIS, THOC1, THOC2, THOC3, THOC5, THOP1, THRAP3, THUMPD3, THYN1, TIA1, TIAL1, TIMM29, TIMM44, TIMM50, TIMMDC1, TIMP3, TIPRL, TJP1, TJP2, TKFC, TKT, TLN1, TMA16, TMCO1, TMED1, TMED10, TMED2, TMEM109, TMEM11, TMEM126A, TMEM165, TMEM214, TMEM258, TMEM33, TMEM43, TMEM59, TMEM65, TMEM70, TMEM97, TMOD3, TMPO, TMTC2, TMTC3, TMX1, TMX4, TNFAIP8, TNFRSF11A, TNFRSF8, TNIP1, TNK2, TNPO1, TNPO2, TNPO3, TNRC6A, TNRC6C, TOE1, TOLLIP, TOM1, TOMM70, TOP1, TOP2A, TOP2B, TOP3B, TP63, TP73, TPI1, TPM3, TPM4, TPP1, TPP2, TPT1, TRA2A, TRA2B, TRADD, TRAF1, TRAF2, TRAF3, TRAF5, TRAFD1, TRAM1, TRAP1, TRAPPC1, TRAPPC10, TRAPPC14, TRAPPC2L, TRAPPC3, TRAPPC4, TRAPPC5, TRAPPC6B, TRAPPC9, TRIM21, TRIM25, TRIM26, TRIM28, TRIM33, TRIM4, TRIM5, TRIM56, TRIM65, TRIM9, TRIO, TRIP11, TRIP4, TRMT1, TRMT10C, TRMT1L, TRMT2A, TRNAU1AP, TRPV2, TRUB2, TSFM, TSLIG2, TSLIG3A, TSLIG3B, TSLIG3C, TSN, TSPO, TSR1, TTC1, TTC13, TTC17, TTC27, TTC39C, TTC7A, TTLL12, TTN, TUBA4A, TUBB, TUBB4B, TUBGCP2, TUBGCP3, TUBGCP4, TUBGCP5, TUBGCP6, TUFM, TUT7, TWF2, TXN, TXNDC12, TXNDC5, TYK2, TYW1, U2AF1, U2AF2, U2SURP, UBA1, UBA2, UBA6, UBAP2, UBAP2L, UBE2D3, UBE2G1, UBE2H, UBE2I, UBE2L3, UBE2L6, UBE2M, UBE3A, UBE3C, UBE4A, UBL4A, UBLCP1, UBR1, UBR2, UBR4, UBXN1, UBXN7, UCHL5, UCKL1, UFC1, UFD1, UFL1, UFM1, UGGT1, UHRF2, UNK, UPF1, UPF2, UPF3B, UQCRC2, UQCRQ, USO1, USP10, USP11, USP14, USP15, USP24, USP39, USP47, USP5, USP7, USP8, USP9X, UTP23, UTS2, UVRAG, UXT, VAC14, VAMP7, VAPA, VARS1, VARS2, VAV1, VAV2, VCP, VCPIP1, VDAC1, VDAC2, VDAC3, VIM, VKORC1L1, VPS11, VPS13C, VPS16, VPS18, VPS26A, VPS26B, VPS29, VPS33A, VPS35, VPS37B, VPS8, VTA1, VTI1B, VWA5A, VWA8, WAPL, WASF2, WASHC4, WASHC5, WBP2, WDCP, WDHD1, WDR1, WDR11, WDR26, WDR3, WDR33, WDR36, WDR48, WDR5, WDR6, WDR7, WDR77, WDR82, WNK1, WRNIP1, WWP1, WWP2, XIAP, XPNPEP1, XPO1, XPO5, XPO7, XPOT, XRCC5, XRCC6, XRN1, XRN2, XXYLT1, YARS1, YLPM1, YME1L1, YTHDC2, YTHDF1, YTHDF2, YTHDF3, YWHAB, YWHAE, YWHAG, YWHAH, YWHAQ, YWHAZ, ZAP70, ZC2HC1A, ZC3H7A, ZC3H7B, ZC3HAV1, ZC3HAV1L, ZCCHC3, ZCRB1, ZFR, ZNF207, ZNF318, ZNF326, ZNF346, ZNF451, ZNF574, ZNF609, ZNFX1, ZW10, ZYX

Column: mmc6.xlsx-Hoja1-Unnamed_2
Caption: Supplementary material
Genes (909): AAK1, AATF, ABCD2, ABCD3, ABCF1, ABCF2, ABHD12, ABI1, ABI3, ABT1, ACSL4, ACTG1, ACTR2, ACTR3, ADD1, ADD3, AFG3L2, AGAP2, AGAP3, AGK, AGPAT5, AGTPBP1, AHNAK, AHR, AKAP13, AKAP17A, AKAP9, ANK3, AP1B1, AP2A1, AP2A2, AP2B1, AP2M1, AP2S1, AP3B1, AP3D1, AP3M1, AP3M2, AP3S1, ARGLU1, ARHGAP10, ARHGAP15, ARHGAP19, ARHGAP4, ARHGAP45, ARHGEF1, ARHGEF2, ARID3B, ARL6IP4, ARL6IP5, ARPC1B, ARPC2, ARPC3, ARRB2, ASF1A, ASF1B, ATAD3A, ATAD3B, ATP2B4, ATP5F1A, ATP5F1B, ATP5F1C, ATP5ME, ATP5MF, ATP5MJ, ATP5MK, ATP5PB, ATP5PD, ATP5PF, ATP5PO, ATXN2L, AUH, B2M, B3GAT3, BAG2, BANF1, BCAP29, BCAS2, BCCIP, BDH1, BMS1, BRAP, BRD3, BRK1, BST2, BTF3, BTF3L4, BUB3, C12orf43, C19orf53, C1QBP, C1orf35, C2CD2L, C2CD5, CACYBP, CAD, CAPRIN1, CAPZA1, CAPZB, CBFB, CBLB, CC2D1A, CCDC102A, CCDC124, CCDC137, CCDC43, CCDC47, CCDC59, CCDC86, CCL5, CD2, CD2BP2, CD4, CD70, CD74, CDC42, CDC5L, CDK5, CDK5RAP3, CEBPZ, CENPV, CETN2, CFL1, CHAF1A, CHAF1B, CHCHD3, CHD2, CHD4, CHMP1A, CHMP2A, CIRSR, CLIC1, CLINT1, CLTA, CLTB, CLTC, CMAS, CNP, COPA, COPG2, CORO1A, CORO1C, CORO2A, COX6C, CPT1A, CREBBP, CRIP1, CRIPT, CSNK1A1, CSNK2B, CTCF, CTU1, CUX1, CWC25, CXCL10, CYC1, CYFIP2, CYP1B1, CYTH1, CYTIP, DARS1, DAXX, DCAF13, DDRGK1, DDX1, DDX10, DDX17, DDX18, DDX21, DDX23, DDX24, DDX27, DDX3Y, DDX41, DDX47, DDX49, DDX5, DDX52, DDX54, DDX55, DDX56, DDX60, DECR1, DEK, DGKE, DHX15, DHX16, DHX37, DHX9, DIMT1, DIPK2A, DKC1, DLST, DNAJA1, DNAJA2, DNAJA3, DNAJB11, DNAJC1, DNAJC11, DNAJC14, DNAJC19, DNAJC25, DNAJC9, DNTTIP1, DOCK11, DOCK2, DOCK8, DPM1, DPY30, DRG1, DYNLL1, EBNA1BP2, EEA1, EEF2, EEFSEC, EFHD2, EFTUD2, EHD1, EI24, EIF1AX, EIF1AY, EIF2B3, EIF2B4, EIF2S1, EIF2S2, EIF3D, EIF4G1, EIF5, EIF5B, EIF6, ELOA, ELOB, ELOC, EMD, ENO1, EP300, EPB41, EPRS1, EPS15, EPS15L1, ERCC2, ERCC3, ERCC5, ERCC6, ERH, ERI1, ESYT2, EXOC1, EXOC2, EXOC3, EXOC4, EXOC5, EXOC6, EXOC7, EZR, FAM111A, FAM162A, FAM204A, FAM32A, FARSA, FAU, FBL, FCF1, FEN1, FIBP, FKBP11, FKBP8, FLNA, FLOT1, FLOT2, FMNL1, FMR1, FSAF1, FTSJ3, FXR1, G3BP1, G3BP2, GALNT3, GAPDH, GCH1, GIMAP8, GLG1, GMFG, GNAI2, GNB1, GNB2, GNG5, GNL2, GNL3, GNL3L, GOLGA2, GOLGB1, GPATCH4, GPR15, GRK3, GRK6, GRWD1, GTF2B, GTF2E1, GTF2E2, GTF2F1, GTF2H1, GTF2H3, GTF2H4, GTF2H5, GTF3C1, GTPBP1, GTPBP4, GZMA, GZMB, GZMH, H1-1, H1-10, H1-2, H1-3, H1-4, H1-5, H2AC21, H2AX, H2BC14, H2BC26, H2BC5, H3-3A, H3C1, H4C1, HACD3, HADHA, HADHB, HBS1L, HDAC7, HELLS, HIGD1A, HLA-A, HLA-C, HMGB1, HMGN1, HMGN2, HMGN3, HMGN4, HMMR, HNRNPA2B1, HNRNPD, HNRNPF, HNRNPK, HNRNPM, HNRNPU, HNRNPUL2, HP1BP3, HS2ST1, HSP90AA1, HSP90AB1, HSP90B1, HSPA1A, HSPA5, HSPA8, HSPA9, HSPD1, HSPH1, IDH2, IFI16, IKZF1, ILF3, IMMT, IMP3, IMP4, IQGAP1, IQGAP2, ITSN2, JAK1, JAK3, JUNB, JUND, KAT2A, KIF21A, KIF2A, KLHDC2, KLHL38, KNOP1, KRI1, KTN1, LACTB, LBR, LCP1, LEMD2, LEMD3, LETM1, LGALS1, LIMA1, LLPH, LMNA, LMNB1, LMO7, LRCH4, LRPPRC, LRRC47, LRRC59, LRRFIP2, LSG1, LSM4, LTV1, LUC7L, LUC7L2, LUC7L3, LYAR, MACROH2A1, MAGED2, MAGT1, MAP1A, MAP2K7, MAP4, MAP4K1, MAP4K4, MAP7D1, MAP7D3, MAZ, MCM3, MCM5, MECP2, MED1, MED10, MED14, MED15, MED16, MED17, MED19, MED22, MED24, MED27, MED29, MED4, MED6, MED7, MED8, MED9, METTL17, MGST3, MICU2, MIDEAS, MINK1, MKI67, MNAT1, MOGS, MORF4L2, MPHOSPH10, MRE11, MRPL14, MRPL16, MRPL46, MRPS12, MRTFB, MSN, MTDH, MTIF3, MTMR1, MTMR2, MTPAP, MTREX, MYBBP1A, MYH10, MYH14, MYH9, MYL6, MYL6B, MYO18A, MYO1C, MYO1F, MYO1G, MYO5A, MYO6, MYO9B, NACA, NAP1L1, NAT10, NBN, NCKAP1L, NDUFS5, NELFA, NEMF, NF2, NGDN, NHERF1, NHP2, NIFK, NIPA2, NIPSNAP1, NIPSNAP2, NKAP, NKTR, NMT1, NOC3L, NOC4L, NOL10, NOL12, NOM1, NONO, NOP14, NOP16, NOP53, NOP56, NOP58, NOP9, NPM1, NR3C1, NRDE2, NSUN5, NUCKS1, NUCLEOLIN, NUFIP2, NUMA1, NUMB, NUSAP1, OAS2, OPA1, OPA3, OSBPL3, OSBPL7, OSBPL8, P2RX4, PABPC1, PACC1, PAK1IP1, PAM16, PARP1, PCBP1, PCBP2, PDCD10, PDIA3, PDIA5, PDRG1, PDS5B, PES1, PEX16, PFDN2, PFKP, PGAM1, PGAM5, PGK1, PHF6, PHF8, PIP4K2A, PIP4K2B, PIP4K2C, PIP5K1A, PKM, PLD1, PLEC, PLEKHA2, PLEKHA5, PLEKHF1, PLEKHF2, PNO1, PNPLA6, POLR1E, POLR1G, POLR2A, POLR2B, POLR2E, POLR2H, PPFIA1, PPIA, PPIB, PPP2R1A, PQBP1, PRDX1, PREB, PREX1, PRKAR2A, PRKDC, PRMT5, PRP4K, PRPF19, PRPF3, PRPF31, PRPF38B, PRPF4, PRPF40A, PRPF6, PRPF8, PRPS1, PSD4, PSPC1, PTRH1, PTRH2, PUF60, PURA, PXK, QPCTL, RAB11FIP1, RAC2, RACK1, RAD50, RALA, RALB, RALBP1, RASA1, RASA2, RASAL3, RBBP4, RBFA, RBM14, RBM25, RBM28, RBM39, RCC2, RECQL, REEP3, RELL1, REPS1, REPS2, RER1, REXO4, RFTN1, RHOG, RIOK1, RNF40, RNGTT, RNPS1, RP9, RPA1, RPA2, RPA3, RPAP2, RPAP3, RPF1, RPL10A, RPL11, RPL12, RPL13, RPL13A, RPL14, RPL15, RPL17, RPL18, RPL18A, RPL19, RPL21, RPL22, RPL23, RPL23A, RPL24, RPL26, RPL26L1, RPL27, RPL27A, RPL28, RPL29, RPL3, RPL30, RPL31, RPL32, RPL34, RPL35, RPL36AL, RPL37, RPL37A, RPL38, RPL4, RPL5, RPL6, RPL7, RPL7A, RPL7L1, RPL8, RPL9, RPLP1, RPLP2, RPN1, RPS10, RPS11, RPS12, RPS13, RPS14, RPS15, RPS15A, RPS16, RPS18, RPS19, RPS19BP1, RPS2, RPS20, RPS21, RPS23, RPS24, RPS25, RPS27, RPS27A, RPS27L, RPS28, RPS29, RPS3, RPS3A, RPS4X, RPS4Y1, RPS5, RPS6, RPS7, RPS8, RPS9, RRP1, RRP12, RRP15, RRP1B, RRS1, RSBN1, RSBN1L, RSL1D1, RTCB, RTRAF, RTTN, RUNX2, RUVBL1, RUVBL2, S100A10, SART1, SASH3, SBF1, SCAF1, SCCPDH, SCO1, SDAD1, SDF2L1, SEC22B, SEC61A1, SEC61B, SEC61G, SEC62, SENP2, SERBP1, SF3B2, SFPQ, SFXN3, SGF29, SGPL1, SHKBP1, SIRT7, SLC16A1, SLC25A1, SLC25A11, SLC25A22, SLC25A3, SLC25A4, SLC25A5, SLC25A6, SLC27A2, SLC2A1, SLK, SLTM, SMARCA5, SMC1A, SMC3, SNRNP200, SNRNP40, SNRPD1, SNRPD2, SNRPD3, SNRPF, SNU13, SNW1, SNX18, SON, SP110, SPOUT1, SPTBN1, SPTY2D1, SQOR, SQSTM1, SREK1IP1, SRGAP1, SRGAP2, SRP14, SRP54, SRP72, SRP9, SRPRA, SRPRB, SRRM1, SRRM2, SRSF1, SRSF3, SSBP1, SSR3, SSRP1, STK10, STT3B, STX4, STX8, STXBP2, SUB1, SUN2, SUPT16H, SUPT20H, SUPT3H, SURF6, SYNCRIP, SYNE3, TADA2B, TADA3, TAF2, TAF4, TAF5L, TAF6L, TAF9B, TANC2, TAOK2, TAOK3, TBC1D10A, TBC1D10B, TBL2, TBL3, TCAF2, TCEA1, TCEA2, TCEANC2, TCERG1, TCOF1, TCP1, TECR, TFAM, TFB1M, THOC2, THRAP3, THYN1, TIMM10, TIMM29, TIMM44, TIMM9, TJP2, TMA16, TMA7, TMCO1, TMEM120B, TMOD3, TMPO, TNFRSF8, TNIK, TOMM20, TOMM70, TOP1, TPM3, TPM4, TRAM1, TRANK1, TRIO, TRIR, TRPT1, TRRAP, TSLIG3A, TSR1, TUBB, TUBB4B, TUFM, TXLNA, TXLNG, TXN, TYK2, U2AF2, UBA52, UBTF, UFL1, UPF1, UPF2, UPF3B, UQCC2, UQCR10, UQCRC2, UQCRH, UQCRQ, URI1, USP16, USP7, UTP11, UTP14A, UTP23, UTP3, UTRN, UXS1, VANGL1, VAPA, VDAC2, VIM, VKORC1, VTI1B, WASF2, WBP11, WDR1, WDR12, WDR77, XPR1, XRCC5, XRCC6, YBX1, YME1L1, YWHAB, YWHAE, YWHAG, YWHAQ, YWHAZ, YY1, ZC2HC1A, ZC3HAV1, ZCCHC17, ZFC3H1, ZFP91, ZNF207, ZNF22, ZNF622, ZNF706, ZNF787, ZNF800
